Paper: PMC7360573
Source: Rummagene, which extracts columns of genes from supplementary tables. Genes are given as human symbols even where the study used another organism, and not in the table's order.

Column: 41420_2020_294_MOESM3_ESM.txt--Symbol
Caption: Supplementary Information
Genes (221): AMBRA1, APOL1, ARNT, ARSA, ARSB, ATF4, ATF6, ATG10, ATG101, ATG12, ATG13, ATG14, ATG16L1, ATG16L2, ATG2A, ATG2B, ATG3, ATG4A, ATG4B, ATG4C, ATG4D, ATG5, ATG7, ATG9A, ATG9B, ATIC, BAG1, BAG3, BAK1, BAX, BCL2, BCL2L1, BECN1, BID, BIRC5, BIRC6, BNIP1, BNIP3, BNIP3L, CALCOCO2, CAMKK2, CANX, CAPN1, CAPN10, CAPN2, CAPNS1, CASP1, CASP3, CASP4, CASP8, CCL2, CCR2, CD46, CDKN1A, CDKN1B, CDKN2A, CFLAR, CHMP2B, CHMP4B, CLN3, CTSB, CTSD, CTSL, CX3CL1, CXCR4, DAPK1, DAPK2, DDIT3, DIRAS3, DLC1, DNAJB1, DNAJB9, DRAM1, EDEM1, EEF2, EEF2K, EGFR, EIF2AK2, EIF2AK3, EIF2S1, EIF4EBP1, EIF4G1, ERBB2, ERN1, ERO1A, FADD, FAS, FKBP1A, FKBP1B, FOS, FOXO1, FOXO3, GAA, GABARAP, GABARAPL1, GABARAPL2, GAPDH, GNAI3, GOPC, GRID1, GRID2, HDAC1, HDAC6, HGS, HIF1A, HSP90AB1, HSPA5, HSPA8, HSPB8, IFNG, IKBKB, IKBKE, IL24, IRGM, ITGA3, ITGA6, ITGB1, ITGB4, ITPR1, KIF5B, KLHL24, LAMP1, LAMP2, MAP1LC3A, MAP1LC3B, MAP1LC3C, MAP2K7, MAPK1, MAPK3, MAPK8, MAPK8IP1, MAPK9, MBTPS2, MLST8, MTMR14, MTOR, MYC, NAF1, NAMPT, NBR1, NCKAP1, NFE2L2, NFKB1, NKX2-3, NLRC4, NPC1, NRG1, NRG2, NRG3, P4HB, PARP1, PEA15, PELP1, PEX14, PEX3, PIK3C3, PIK3R4, PINK1, PPP1R15A, PRKAB1, PRKAR1A, PRKCD, PRKCQ, PRKN, PTEN, PTK6, RAB11A, RAB1A, RAB24, RAB33B, RAB5A, RAB7A, RAC1, RACK1, RAF1, RB1, RB1CC1, RELA, RGS19, RHEB, RPS6KB1, RPTOR, RUBCN, SAR1A, SERPINA1, SESN2, SH3GLB1, SIRT1, SIRT2, SPHK1, SPNS1, SQSTM1, ST13, STK11, SUPT20H, TBK1, TM9SF1, TMEM74, TNFSF10, TP53, TP53INP2, TP63, TP73, TSC1, TSC2, TUSC1, ULK1, ULK2, ULK3, USP10, UVRAG, VAMP3, VAMP7, VEGFA, VMP1, WDFY3, WDR45, WDR45B, WIPI1, WIPI2, ZFYVE1

Column: 41420_2020_294_MOESM4_ESM.txt--ID
Caption: Supplementary Information
Genes (38): APOL1, BAK1, BID, BIRC5, CCL2, CDKN2A, CTSL, CXCR4, DDIT3, EGFR, EIF2AK2, EIF4EBP1, FADD, FOS, HIF1A, HSPB8, IFNG, IL24, IRGM, ITGA3, ITGA6, ITGB4, MAP1LC3C, NKX2-3, NRG1, NRG2, NRG3, PRKN, PTK6, RGS19, SERPINA1, SPHK1, SPNS1, TNFSF10, TP53INP2, TP63, VEGFA, VMP1
